Gene lists read by software from the paper's tables and supplementary files (Rummagene). Names were converted to human gene symbols, whatever the organism studied; row order is not kept.

Genes (18): SPOCD1, SLC24A2, SPRY4, PTK7, BIRC5, ARTN, RTP4, SERPINH1, FOXD1, NXPH4, GNLY, TDO2, WNT7B, PPEF1, MMP9, ADAM12, ELAVL2, FXYD5
Column: jcav16p0214s1.pdf-0-FN1

Genes (18): EXO1, UHRF1, AURKB, CLMB, PROC, PSMB9, LHX1, CD276, FADS3, LTBP1, MMP11, HOXA9, AGRN, AJAP1, HSD17B6, CDCA3, HOXD10, TK1
Column: jcav16p0214s1.pdf-0-LAMA1

Genes (19): TMEM92, TENM2, HOXD13, FEZ1, EPHB2, GNGT1, EVA1A, PKMYT1, CCNA1, PAEP, TH, ANXA13, STX1A, MMP12, CLSPN, HOXC8, NRG1, FOXM1, OAS2
Column: jcav16p0214s1.pdf-0-LAMA3

Genes (19): SOX11, CALB1, COL4A6, CCL7, APLN, LAMC2, PLAU, TMC7, CD80, ITGA3, KREMEN2, FOXA2, TNFRSF9, IGFL2, GPRIN1, OASL, LY6K, SLC52A1, PDPN
Column: jcav16p0214s1.pdf-0-SUN3

Genes (19): CYP27B1, ISG15, SCG5, GRP, ZNF114, MAGEA12, MAGEA4, HMGA2, CXCL9, RSAD2, IL24, IFIT3, PPP4R4, IL33R, TM4SF19, GBP5, IFI6, FOLR3, SERPINE1
Column: jcav16p0214s1.pdf-0-IDO1

Genes (19): MISP, CXCL11, HOXC13, HOXD11, INHBA, MMP1, HOXC9, MMP10, TRIML2, BATF2, MMP3, PLAC1, SLCO1B3, CSF2, TREM2, SPP1, RTP3, DHRS2, PTHLH
Column: jcav16p0214s1.pdf-0-WNT7A

Paper: PMC11660140
